Paper: PMC10644000
Source: Rummagene, which extracts columns of genes from supplementary tables. Genes are given as human symbols even where the study used another organism, and not in the table's order.

Column: ccr-23-1078_supplementary_table_s3_suppts3.xlsx-Table_S3-Table_S3_Actionable_oncogenic_markers_and_the_number_of_carriers
Caption: Actionable oncogenic markers and the number of carriers  Click here for additional data file
Genes (21): ERBB2, ATM, CDKN2A, NF1, ARID1A, BRAF, FGFR3, PIK3CA, PTEN, KRAS, ERCC2, CDK12, TSC1, FGFR1, NRAS, AKT1, BRCA2, FGFR2, BRCA1, BRIP1, HRAS
